Paper: PMC11385163
Source: Rummagene, which extracts columns of genes from supplementary tables. Genes are given as human symbols even where the study used another organism, and not in the table's order.

Column: KVIR_15_2397492.nxml-Table_2-Gene_Name
Genes (68): XRCC6, EIF2S2, CLK3, TUFM, ANXA2, EIF3D, NEFL, PSMD13, SLC25A13, PSMD11, RARS1, PSPC1, NOP56, PPP2R2A, GOT2, RPS27A, EHD1, RPS5, RPN1, UGDH, EIF3L, GIGYF2, PSMD6, GAPDH, APPBP2, EIF3A, RBM39, HSPA2, TCP1, NMT1, CCT5, KRT80, P4HB, DSC1, FARSB, EIF3E, WDR1, LAD1, VTN, IFIT3, ABCE1, CPSF1, ILF2, SLC25A12, PSMC1, RPSA, UQCRC1, TRMT10C, PNKP, NSUN4, PGK1, OAS2, NOP58, PLAT, ATP5F1B, SLC25A24, DDX17, HSPA8, IFI44L, TSR3, YWHAZ, SYNCRIP, MYH2, RPL10, NOB1, TF, OGG1, RPA1
